Paper: PMC9593224
Gene lists read by software from the paper's tables and supplementary files (Rummagene). Names were converted to human gene symbols, whatever the organism studied; row order is not kept.

Column: JO2022-6906380.nxml--Gene
Caption: multivariate analysis was employed, and seven hub genes were selected to develop an IHBRC (**Table 1**)  Multivariate analysis of the seven model genes in CCCCL20CXCL2ITGA5PLOD2PTGS2TGFBIVEGFA
Genes (7): CXCL2 TGFBI VEGFA PTGS2 ITGA5 CCL20 PLOD2
